Source: Rummagene, which extracts columns of genes from supplementary tables. Genes are given as human symbols even where the study used another organism, and not in the table's order.

Genes (15): AQP2, EFNA1, FZD1, GTSF1L, MLPH, NKX1-2, PCDH8, PRDM13, RBM46, RBMX, RPL30, RPS27, SESN3, SHD, SLAIN2
Column: 41598_2018_Article_38462.nxml--gene; 41598_2018_38462_MOESM4_ESM.xlsx-Sheet1-Unnamed_3
Caption: transcripts were considerably higher than those of mRNAs (Fig. 3). Among 20,875 coding genes, **1**  The 19 significantly differentially expressed genes. Note: inf means positive infinity; −inf means negative infinityNKX1-2AQP2SUBH2BVSHDEFNA1SESN3RPS27U1ENSBTAG00000038351ENSBTAG00000046783PCDH8RPL30RBMXPRDM13FZD1GTSF1LMLPHSLAIN2RBM46

Paper: PMC6376035
